Paper: PMC11762278
Source: Rummagene, which extracts columns of genes from supplementary tables. Genes are given as human symbols even where the study used another organism, and not in the table's order.

Column: 41598_2025_Article_87536.nxml-Table_1-Gene
Genes (18): APP, ATG101, BCL2L1, BUD31, CD44, CUEDC2, DEK, DENR, EEF1E1, EPS15, ETFA, GDI2, HAX1, HDAC3, HM13, HNRNPA3, IMMT, KTN1

Column: 41598_2025_Article_87536.nxml-Table_1-Unnamed_4
Genes (17): MRPL42, MRPL55, NSFL1C, PPIH, RACGAP1, RPS24, RSL1D1, SDHD, TFG, TMEM59, TMPO, TPM1, TRA2A, TRA2B, TRPC4AP, UQCRQ, ZMAT5
